Paper: PMC9118923
Gene lists read by software from the paper's tables and supplementary files (Rummagene). Names were converted to human gene symbols, whatever the organism studied; row order is not kept.

Column: mmc8.xls-Sheet1-Data_S7_The_regulatory_network_predicted_by_IPA_analysis_between_PP2A_B55α_B56α_B56δ_or_B56ε_holoenzyme_and_various_metabolic_enzymes
Caption: Supplemental Data S7
Genes (9): PPP2R2C PPP2CB PPP2CA PPP2R2A PPP2R5D PPP2R5E PPP2R2D PTPA PPP2R5A

Column: mmc8.xls-Sheet1-Unnamed_1
Caption: Supplemental Data S7
Genes (152): LRP1B FKBP5 NCOA1 FOXD4 LRFN4 LRIF1 CLOCK CDK1 CUL3 FBXL3 ADD3 ARNT FOXC2 ARL2 AP2M1 DDB1 PFN1 CANX NTRK1 MAPK1 MTA2 SAT1 FN1 GTF2E1 CTR9 EGFR CUL4A ACY1 IQGAP3 MLH1 NDUFAF1 KSR1 OBSL1 CHEK2 ADRB2 APPL1 GAPDH GSK3B CYP17A1 ELAVL1 PTPA CDK2 CREBBP EIF2AK4 EIF4EBP1 HOOK1 NCOR1 ATXN1 EDRF1 AR RAF1 CUL4B ABI1 PPP2CB FBXO7 APP ACBD3 MTREX BHLHE40 MCM2 CCT8 PPP1CA LIPE ERGIC2 HDAC4 KLF15 CBX5 CBX1 APC C12orf43 MEF2C CCND1 DSP GRB2 AAR2 CTNNB1 MAFB CAMK4 HDAC5 KLF4 CSNK2A2 OGT EFTUD2 EIF2AK2 CDC27 PPP2R5A ABCC6 ENO1 AHNAK DAPK1 MAP3K3 CFTR BTRC LNX1 MAPT BAG5 FECH PRKN PPP2R2D ZEB2 DDRGK1 FANCD2 BRD4 UBR5 BCL2 MYC APOA1 HTT MEN1 CRNKL1 PIN1 NOSIP TP53 DNAJC12 EIF4E PPP2CA PPP2R2C PHB1 CCAR2 NANOG ANLN PARP1 CCT3 BMP7 CRY1 PPP2R2A DLG4 CDC42 HR ESR1 ANKLE2 GPR37 FOXP3 CIP2A PGRMC1 BRAF CDK17 GSTK1 NOD2 JUN DERL1 ECSIT HDGFL3 CDC34 CCT2 ACBD5 NXF1 MTOR AMOTL2 CCT4 ERGIC3 HSPA8

Column: mmc8.xls-Sheet1-Unnamed_3
Caption: Supplemental Data S7
Genes (55): CDC34 DERL1 FN1 FOXP3 EGFR BRD4 CBX1 GPR37 ACBD5 ARNT EIF4EBP1 FKBP5 CREBBP CUL4A FOXC2 GSK3B BHLHE40 CSNK2A2 CLOCK BRAF ACBD3 CFTR CBX5 ECSIT DDRGK1 BCL2 EIF4E ADRB2 CAMK4 CANX AP2M1 EIF2AK4 APOA1 FECH FANCD2 CDC42 BMP7 APPL1 CCND1 DLG4 ANLN CIP2A CUL3 DAPK1 APP FBXL3 EIF2AK2 CDK2 ESR1 CTR9 ELAVL1 GRB2 AR CTNNB1 BTRC

Column: mmc8.xls-Sheet1-Unnamed_4
Caption: Supplemental Data S7
Genes (68): SLC27A2 ABCC3 ABCC1 SLC9A1 CYP2E1 ABCC5 SLC4A7 SLC16A3 CYP3A4 ABCC6 SLC3A2 SULT2A1 ABCB8 CYP2C9 CYP2C18 SLC22A5 CYP8B1 SLC37A4 SLC11A1 SLC11A2 CYP27A1 SLC25A36 SLC39A8 ABCG2 SLC1A2 ABCB7 SLC25A11 ABCC11 SULT1C2 SLC4A4 GSTM3 ABCC2 GSTP1 ABCB11 SLC19A1 ABCD2 SLC6A6 SLC44A2 ABCC4 ABCG5 CYP3A5 SLC16A1 CYP2C8 CYP2F1 CYP4A11 CYP1B1 UGT1A6 CYP4V2 ABCD3 SLC2A5 CYP26A1 CYP17A1 GSTM1 CYP1A2 GSTK1 UGT2B28 ABCC10 SLC2A4 SLC44A1 SLC2A12 CYP4A22 ABCB1 SLC6A8 ABCA1 SLC25A13 CYP1A1 SLC43A1 CYP2B6

Column: mmc8.xls-Sheet1-Unnamed_5
Caption: Supplemental Data S7
Genes (57): OBSL1 NTRK1 RBL2 SNAI1 STAU1 NCOA1 PTPRD SAT1 MTOR LIPE PIN1 PGRMC1 S100A9 MAFB MCM2 SNRPG SULT2A1 SIRT6 HSPA8 STRN3 NANOG TP53 MAPK1 TNS2 HDAC5 SET RPS28 PTPA SOX2 TCTN3 MEN1 PARP1 HDAC4 SULT1C2 LRP1B TCP1 RAF1 PRKN MLH1 HR HTT S100A8 MAPT RECQL4 RPS6KB1 NCOR1 PHB1 RORC KLF4 KLF15 LNX1 SHC1 RAB3GAP1 SQSTM1 NXF1 JUN MEF2C

Column: mmc8.xls-Sheet1-Unnamed_6
Caption: Supplemental Data S7
Genes (76): CYP1B1 UGT1A6 SLC2A5 SLC25A22 CYP2C8 CTNNB1 ABCD3 SLC6A8 SLC9A1 ABCB11 CYP1A1 CYP26A1 SLC25A5 GSTM5 SLC6A12 CYP4A11 SLC27A2 ABCA1 ABCC5 GSTM1 CYP2E1 SLC25A20 ABCC1 SLC25A13 SLC2A12 GSTK1 CYP2F1 ABCC3 SLC2A4 SULT2A1 CYP2C9 SLC11A2 CYP2B6 GSTZ1 CYP17A1 ABCC2 SLC16A1 SLC19A1 ABCC10 CYP3A4 ABCG5 SLC15A4 SLC30A6 SLC2A2 SLC1A2 ABCD2 SLC25A11 SLC10A2 SLC25A10 SLC37A4 GSTP1 NOSIP SLC16A3 ABCB7 CYP3A5 GSTM2 SLC38A3 ABCC6 GSTM3 CYP8B1 SLC26A1 CYP1A2 SLC4A1AP SLC44A1 SLC7A6OS SLC4A7 SLC33A1 SLC25A3 ABCB8 SLC4A2 SLC6A6 SLC29A1 CYP2C18 UGT1A3 ABCB1 ABCG2

Column: mmc8.xls-Sheet1-Unnamed_7
Caption: Supplemental Data S7
Genes (22): TP53 YWHAZ ZEB2 VAMP7 ZCCHC8 TRAF2 UFL1 TUBA4A YAP1 UBR5 USP7 WNT3A ZFPL1 UBB YWHAB ZDHHC17 YWHAQ ZBTB7B VCP YWHAE YWHAG WWP2

Column: mmc8.xls-Sheet1-Unnamed_8
Caption: Supplemental Data S7
Genes (42): SLC2A2 SLC39A8 SLC27A2 SLC30A1 CYP2F1 SLC19A1 GSTM3 SLC4A2 GSTP1 ABCD3 SLC45A2 SLC25A11 SLC4A7 SLC25A20 ABCB1 SLC16A1 GSTZ1 SLC38A10 SLC16A3 SLC25A16 SLC30A6 CYP2C9 GSTK1 SLC3A2 SLC2A4 SULT2A1 SLC9A1 CYP1A1 SLC25A5 GSTM5 SLC4A1AP SLC29A1 SLC25A13 SLC33A1 ABCC1 SLC5A6 SLC2A12 SLC6A8 ABCG2 SLC25A3 CYP4F3 ABCA1

Column: mmc6.xls-Sheet1-Unnamed_0
Caption: Supplemental Data S5
Genes (28): SLC16A2 ABCD1 ABCA7 SLC25A47 CYP1B1 GSTA5 SLC33A1 UGT3A1 CYP26A1 GSTM5 GSTP1 SLC17A2 ABCG2 SUMF2 CYP2F1 CYP2C8 GSTM3 SLC16A12 SLC39A11 SLC35A1 SLC23A1 SLC43A1 SLC25A25 SLC12A7 CYP8B1 SLC44A1 CYP4A22 CYP7A1

Column: mmc6.xls-Sheet1-Unnamed_4
Caption: Supplemental Data S5
Genes (29): ABCA3 SLC29A1 ABCA7 SLC25A39 SLC4A1 SLC6A12 ABCG2 SLC25A32 SLC25A47 SLC20A2 SLC2A2 SLC25A17 SLC47A1 SLC43A1 SLC8B1 SLC16A12 ABCA1 SLC25A25 SLC38A7 SLC22A23 SLC16A2 SLC27A5 SLC38A3 SLC25A46 SLC33A1 SLC35B2 SLC25A10 SLC22A1 SLC25A20

Column: mmc7.xls-Sheet1-Data_S6_The_metabolic_enzymes_targeted_by_transcriptional_regulators_as_upstream_factors
Caption: Supplemental Data S6
Genes (55): PRDM1 MAFK HNF1A PGR SS18 UBP1 ZBTB20 KLF1 NR0B2 SP3 SMARCA4 SQSTM1 ATF4 STAT5B PSMC3IP EGR4 HIF1A EBF3 POU2F1 FOXI1 AHR STAT1 NR1I2 MED13 NR1I3 MED1 THRA NFE2L2 PPARG ZNF407 EPAS1 RXRA MAFG FOXA2 NR3C1 CDX2 SLC2A4RG RELA MTDH PPARA MAFF DBP NFE2L1 NR1H4 RORC MYBBP1A FOXA3 HNF4A ESR1 SMARCB1 HOXC6 RORA JUN SP1 LHX1
